Paper: PMC11961564
Source: Rummagene, which extracts columns of genes from supplementary tables. Genes are given as human symbols even where the study used another organism, and not in the table's order.

Column: 41598_2025_95638_MOESM2_ESM.xlsx-Table_S11-Table_S11_PPI_results
Genes (11): CCL11, CCL2, CCR2, CCR3, CCR5, CXCL1, CXCL10, CXCL11, CXCL12, CXCL5, CXCL9
